Paper: PMC6614546
Source: Rummagene, which extracts columns of genes from supplementary tables. Genes are given as human symbols even where the study used another organism, and not in the table's order.

Column: main.nxml--Gene
Caption: test are listed in Table 5, and the results of the survival analysis in **Table 6**  NPM1 mutation associated genes that expression was correlated with OS in the GSE1159 datasetHOXA10TARPHOXA5SEL1L3MEIS1ITM2APLA2G4AELANEMESTCD34JUPGYPCLGALS3BPSMC4MAN1A1PBX3HOXB5CTSGTSPAN13SLC38A1IFITM1HOXB2RASGRP3CCND2LPAR6HOXB3EGFL7
Genes (27): CCND2, CD34, CTSG, EGFL7, ELANE, GYPC, HOXA10, HOXA5, HOXB2, HOXB3, HOXB5, IFITM1, ITM2A, JUP, LGALS3BP, LPAR6, MAN1A1, MEIS1, MEST, PBX3, PLA2G4A, RASGRP3, SEL1L3, SLC38A1, SMC4, TARP, TSPAN13
